Paper: PMC6599633
Gene lists read by software from the paper's tables and supplementary files (Rummagene). Names were converted to human gene symbols, whatever the organism studied; row order is not kept.

Column: NIHMS962042-supplement-Sup_Table_9.xlsx-TablsS9_constructs-Unnamed_1
Caption: constructs targeting each selected gene were tested for their knock down of gene expression (**Table S9**)
Genes (21): ACIN1, AK4, ARHGEF40, BCL2L1, FBXO2, FOXO4, GIPR, INPPL1, ITPK1, KANSL1, KIF5B, MDGA1, PHLPP1, PHRF1, PLXNB1, SASH1, SKI, SMAD7, TCF7L1, TMEM184B, ZBTB7B

Column: NIHMS962042-supplement-Sup_Table_10.xlsx-TableS10_shRNAconstructs_effeci-Table_S10_Table_provides_the_shRNA_KD_for_each_of_the_tested_constructs
Caption: constructs met this criterion in astrocytes, 11 genes were tested in both cell types (**Table S10**)
Genes (20): ACIN1, AK4, ARHGEF40, BCL2L1, FBXO2, FOXO4, GIPR, INPPL1, KANSL1, KIF5B, MDGA1, PHLPP1, PHRF1, PLXNB1, SASH1, SKI, SMAD7, TCF7L1, TMEM184B, ZBTB7B
